Paper: PMC11986045
Gene lists read by software from the paper's tables and supplementary files (Rummagene). Names were converted to human gene symbols, whatever the organism studied; row order is not kept.

Column: 41467_2025_58714_MOESM1_ESM.pdf-3-TBX3
Genes (6): TBX2, TBX5, TBX15, TBX21, TBX1, TBX4

Column: 41467_2025_58714_MOESM4_ESM.xlsx-Fig_4H-Unnamed_7; 41467_2025_58714_MOESM4_ESM.xlsx-Fig_4H-Unnamed_20; 41467_2025_58714_MOESM4_ESM.xlsx-Fig_4H-Unnamed_34
Genes (22): CEBPG, PPARD, RXRB, RXRG, TCF7L1, BATF3, TCF7, CEBPA, BNC2, NR2F1, TCF7L2, BACH2, JUND, FOS, JUNB, FOSL1, BACH1, CEBPD, NR2C2, BATF, THRB, FOSL2
